Paper: PMC13724617
Gene lists read by software from the paper's tables and supplementary files (Rummagene). Names were converted to human gene symbols, whatever the organism studied; row order is not kept.

Column: CNR2-9-e70732-s001.xlsx-Table_S6_Mac_sig_markers-Unnamed_0
Genes (302): CCR7, SERPINA1, ANPEP, PILRA, TNFAIP6, ASAH1, TMEM176A, LPL, TNFAIP3, CCL3, RTN1, TANC2, NRP2, ACTG1, PLAUR, SPARCL1, RAP2B, PID1, SLAMF1, RSAD2, TSC22D1, ZNF804A, MS4A6A, TMEM176B, MAP4K4, ZFP36L2, IL1B, IFITM3, C1QB, CCSER1, CCL4, SLC16A10, MNDA, TBC1D4, S100A9, DST, COLEC12, FGFR1, CD48, CD68, SLAMF7, BCL2A1, PSTPIP2, C1QA, SH3BGRL3, MYO1E, CAPG, NUPR1, TFPI, TUBA1A, EXT1, ARHGAP6, SOX4, GPNMB, CSF2RA, IL7R, TNFAIP2, TNFRSF4, CXCL1, CHSY3, CXCL2, MSR1, ACTB, TUBA1B, CFP, PPIF, FGR, AIF1, TIMP1, SNAPC1, NFKBIA, ID2, GRN, TGFB2, ITGB2, GLUL, CCL20, MFSD2A, PTGS2, FCGR3A, AQP9, NEDD9, FUCA1, FNIP2, PHLDA2, FCGR2A, GLRX, PDE4B, ANKH, SH3RF3, GADD45A, LGALS3, SDS, SDC2, FTL, ADIRF, CRYAB, ACSL1, NINJ1, TNFRSF18, TCIRG1, TNFRSF9, HSPA6, CD14, TMX4, FABP5, DUSP5, TRAF1, CD93, MS4A4A, CD69, IFI27, C5AR1, MAFB, TNF, GK, MET, AKAP12, TGFBI, PSD3, CEMIP2, AKR1B1, PDGFC, SLC39A8, GYPC, TCF4, SPP1, IL1R2, G0S2, CD74, PPARG, MRC1, MARCKS, IL4I1, THBD, HSP90AA1, CREG1, CXCL8, MCF2L2, IL1R1, BASP1, LAPTM5, TYROBP, C1orf162, ADA, SGK1, APOC1, A2M, VAMP8, THBS1, S100A6, RNASE1, NCKAP5, DUSP4, EREG, ARL4C, CXCL3, F3, MPP1, MT1E, ISG20, CCL18, SERPINB9, MS4A7, IL6, FOS, SAMSN1, SERPINB2, FABP4, HDAC9, MAN1A1, CD84, LGMN, CYTIP, SAMD4A, VCAN, CD40, HSPA1A, IER3, ABCA1, CTSB, CCL2, HSP90B1, CD53, C1QC, HSPA5, PLIN2, SNX10, SPHK1, KCTD12, MAF, BCAT1, RHOB, CSTB, IL23A, LYZ, CLEC4E, ARHGDIB, CD163, PLTP, TSC22D3, FCGBP, ATP2B1, BAALC, CKB, AREG, GALM, IRAK3, HLA-DRB1, LAD1, TUBB, ALOX5AP, RALGAPA2, FAM13A, TXNRD1, HLA-DQA1, GLIS3, GPR183, NQO1, CCR1, TLR2, DAB2, EDA, HLA-DMA, HLA-DPA1, NAMPT, CD9, GLCCI1, CLEC2B, OSM, RGS1, PHLDA1, HSPA1B, TMSB4X, BLVRB, PDE4DIP, PLA2G7, SERPINF1, KCNMA1, CD83, SLC16A6, SERPINE1, PIM1, SLCO2B1, KYNU, LGALS1, TXN, HSPB1, EMP3, CPVL, FSTL3, CXCL12, NFIA, CARD16, PMAIP1, CTSS, SCD, APOE, CTSL, SLC25A37, S100A4, RNF213, SRGN, TIMP2, SLA, EPB41L3, RGS10, TFRC, INSIG1, FCER1G, DUSP2, NMB, PMP22, STARD13, CLDN1, GSN, UPP1, C3, FERMT3, CADM1, NR4A3, CTSC, CYBB, SERINC2, BIRC3, CTSD, ICAM1, COTL1, HERPUD1, TNFRSF10D, DNAJB1, CD36, NCF2, NFATC2, COXFA4L3, PDK4, SERPINB1, INHBA, GM2A, HLA-DRA, FGL2, TNFRSF1B

Column: CNR2-9-e70732-s001.xlsx-Table_S6_Mac_sig_markers-gene
Genes (321): CTSC, PLAUR, SLC25A37, S100A6, FERMT3, LYZ, SLC7A11, TGFB2, FGFR1, EMP3, GM2A, PDK4, F3, SH3BGRL3, MGST1, DUSP4, PMAIP1, G0S2, SOX4, EREG, GYPC, SLC16A6, PTGS2, FCGR2A, PPARG, FABP4, ADA, NR4A3, SERPINB9, TNFRSF18, ALOX5AP, COXFA4L3, SGK1, ACTG1, SERINC2, TUBA1A, KCNMA1, GSN, CKB, CST3, TNF, IL1R1, AKR1B1, MAFB, EGR1, OSM, CD68, TANC2, IFITM3, CRYAB, HLA-DRB1, MARCKS, ITGB8, TFRC, HSP90AA1, CLDN1, SLC16A10, PPIF, CXCL8, TBC1D4, SDS, RAP2B, CCSER1, IL1R2, CARD16, CHSY3, VCAN, SCD, MRC1, C5AR1, FCER1G, KLF2, SPHK1, UPP1, NAMPT, PDGFC, RNF213, CD163, SAMSN1, TNFAIP6, GRN, MS4A7, TUBB, MS4A4A, RTN1, CD74, CCL3, FTL, APOC1, HSP90B1, S100A4, PILRA, IL7R, DUSP2, TNFAIP2, TUBA1B, RNASE1, IFIT2, FAM13A, BIRC3, ASAH1, MSR1, RHOB, TCF4, TFPI, AKR1C1, SPARCL1, ADIRF, SLAMF7, ACTB, TXN, CSF2RA, GPR183, SEMA6B, LAD1, MT1E, HSPA6, SNAPC1, FABP5, MFSD2A, GLCCI1, AREG, PLTP, MGLL, NMB, MAF, IL6, CD48, NCF2, SERPINF1, GLRX, SNX10, ZFP36L2, NCKAP5, TNFRSF1B, LGALS3, PLIN2, APOE, TSC22D3, CTSD, GADD45A, LGMN, CCL20, CD83, TRAF1, IER3, NUPR1, EXT1, KCTD12, FCGBP, SMOX, NFIA, IL1RN, BAALC, HERPUD1, INSIG1, FOS, PSD3, C1QB, GK, CADM1, TCIRG1, STARD13, FGR, MAP4K4, CD53, DNAJB1, SLCO2B1, MS4A6A, FSTL3, CCR7, FGL2, CXCL12, LGALS1, PHLDA1, COLEC12, CCL2, SH3RF3, TYROBP, ARHGAP6, PIM1, ACP5, DAB2, SLA, NEDD9, TXNRD1, PHLDA2, CFP, CD9, SPP1, BCL2A1, TNFAIP3, GALM, MCF2L2, CXCL1, SDC2, HSPA1B, FNIP2, CD40, C3, RGS10, NFKBIA, GLIS3, CPVL, PDE4DIP, CAPG, CYTIP, TSC22D1, EDA, CCL18, MERTK, CREG1, TNFRSF4, BASP1, IDO1, AIF1, CXCL3, A2M, CD93, PLA2G7, CCR1, SERPINA1, IRAK3, SERPINB2, NQO1, ID2, SLAMF1, ICAM1, RALGAPA2, BCAT1, FCGR3A, CD36, TNFRSF10D, TNFRSF9, MET, HLA-DMA, NINJ1, S100A9, TLR2, MPP1, COTL1, PDE4B, TMEM176B, LAPTM5, KYNU, SLC2A3, SAMD4A, CYBB, CD14, GPNMB, ISG20, CCL4, ARHGDIB, MT2A, TMSB4X, PSTPIP2, MYO1E, HSPA5, PID1, VAMP8, CD84, HLA-DPA1, ITGB2, INHBA, CXCL2, RGS1, HSPA1A, CD69, MAN1A1, RSAD2, SERPINB1, FUCA1, CLEC2B, CLEC4E, THBS1, TIMP2, HSPB1, TMEM176A, TGFBI, NRP2, SLC39A8, HLA-DQA1, IFI27, THBD, TMX4, CTSB, HDAC9, EPB41L3, IL3RA, SERPINE1, C1QC, HLA-DRA, CSTB, CEMIP2, ANKH, ANPEP, TIMP1, ZNF804A, ATP2B1, IL23A, IL1B, PMP22, ACSL1, AKAP12, ARL4C, MNDA, ABCA1, C1orf162, SRGN, DST, BLVRB, LPL, NFATC2, IL4I1, CTSS, SELENOP, AQP9, GLUL, C1QA, CTSL, DUSP5

Column: CNR2-9-e70732-s001.xlsx-Table_S11_Mac_cd4_output-gene_a
Genes (459): CXCL8, CCRL2, CXCL13, VIP, CD200, CCR1, COPA, GUCY2C, SEMA3E, TGFB2, TSLP, CDH1, COL16A1, DSG1, ADCYAP1, CXCR1, COL4A3, BMP7, GPR19, LGALS9, HLA-A, NTSR1, PTGER3, NRG3, GRN, BDNF, MADCAM1, TNF, NGFR, CD46, IFNK, NGF, EDN2, LGR4, NMU, DSG2, HLA-C, IL1B, PRL, WNT3, FZD7, SIRPA, ADORA3, VTN, GPR37L1, COL11A1, PLXNB2, CD6, BMP2, KNG1, CRHR2, CCR7, GHRHR, COL7A1, VEGFA, COL27A1, CCK, INHBC, COL9A3, CCL3L3, HLA-E, ERBB4, TFRC, FBN1, TNFSF12, ROS1, CD1D, JAM3, GDNF, LTBR, PLAUR, PVR, COL1A2, PDGFRB, NTF3, FLT4, CD226, CCL8, GDF11, COL13A1, MET, FGF3, CCL19, ADORA2B, CCL25, CCL22, MST1, FGF1, IL16, IDE, CD96, MSTN, TNFSF15, COL10A1, GNRH1, ACKR2, WNT4, PDGFA, CXCL12, LRP1, SEMA7A, TIGIT, CXCL10, APLNR, CD27, CMKLR1, COL24A1, CEACAM6, CCL1, CADM1, INHBE, FLT3, PPBP, FCER2, IL6, TNFSF14, CD2, KISS1, EGFR, TNFRSF8, COL6A5, TIMP1, XCR1, PDCD1, EDA, NOTCH4, CALCB, ICAM1, F2, CCL5, LRP6, NRP2, APP, CCR5, COL6A1, CXCL2, CXCR3, ADGRG5, CCL21, COL8A1, CSF1R, COL20A1, CCL4L2, TNFRSF13B, GAST, LAMP1, NOTCH2, TFF1, FGFR3, TNFSF10, MDK, TTR, WNT1, ADORA2A, EGF, EFNA3, NRP1, ALOX5, COL8A2, LAMA3, PF4, CSF2, DSC1, ADIPOQ, TNFRSF11B, CXCL17, PLD2, PLA2G2A, COL22A1, JAM2, THY1, DPP4, NPR2, CX3CR1, COL6A3, IFNG, ICOSLG, TNFRSF17, IGF1, AGT, COL5A3, CXCL1, FZD6, IAPP, JAG1, TGFB3, CD48, NTRK1, FPR2, TNFRSF6B, WNT7A, LGR5, COL6A2, COL4A6, GALR2, KLRB1, PLXNC1, INHA, EPHB1, IL15, CD80, C3, EPHB2, RSPO3, CCL2, SCT, C5, NAMPT, COL26A1, TG, TNFRSF13C, F10, OMD, FLT1, TNFRSF1A, COL4A2, EFNA4, TNFRSF10A, COL19A1, CCR3, RXFP2, DLL4, FAS, RLN1, COL28A1, FN1, NCAM1, COL5A1, PLXNB1, IGFL2, COL2A1, CD28, COL14A1, GPR42, KLRG2, PDGFB, BMP8B, CGA, EPHA3, CD40, BTC, CD47, AGRP, POMC, COL5A2, PMCH, NPR1, KIT, DLK1, CCR10, TYRO3, PDGFRA, COL12A1, CD74, NOTCH3, HGF, NPPA, FGFR2, AVP, FGFR1, DSC2, CRTAM, GP1BA, COL6A6, ADORA1, EFNA2, HLA-B, CEACAM5, CCL3L1, CXCL3, CD70, COL4A4, COL1A1, GLRA2, FGF5, SELE, EPHB3, CSPG4, ICAM2, CALCR, WNT2B, ACKR3, FGFR4, EREG, COL9A2, FGF18, CCR4, COL4A5, TNFRSF1B, HLA-DPA1, SAA1, TNFRSF10B, ESAM, NRG2, CD52, EFNA1, XCL1, CD160, F11R, PYY, LTA, VSTM1, IGFL3, TGFB1, SEMA4A, ICAM4, PTPRC, FPR3, CCL11, FAM3C, FCGR2A, COL17A1, FGF17, EPOR, VGF, TNFSF18, LAMC1, CD40LG, KDR, LAIR1, GPR25, COL15A1, NPR3, TBXA2R, TEK, PROS1, ADGRL1, COL18A1, WNT7B, IFNL1, GDF9, FGF10, CLEC2B, COL21A1, SPP1, NCR3, PLG, TNFSF11, COL3A1, CCL16, IGF2, HLA-G, CMKLR2, LEP, PTHLH, NOTCH1, NRTN, GPR37, WNT5A, GRIN2A, SPN, CXCR6, CSF3, EPHB4, CCL4, CD99, CXCL5, CD44, ACKR1, FGF2, APELA, NRG1, EPHB6, PGRMC2, L1CAM, CEACAM1, CXCL11, LRP5, FZD9, RLN2, WNT3A, DLL1, LHB, RYK, ANGPT2, AXL, CCL24, ANXA1, HLA-DQB2, LILRA4, PODXL, QRFP, PTGIR, ACVR2A, EPHA2, VWF, GRIN2B, FFAR2, GRP, DLL3, CCR2, HLA-F, C5AR1, TNFSF9, CXCR2, CCR8, IFNE, HLA-DRB1, PTH, UCN, KIR2DL3, IFNB1, SEMA5A, GNRH2, FGF7, RSPO2, CCL7, SCGB3A1, TNFRSF10C, CSF1, CCR6, ADRB2, IGFL1, THBS1, SELP, EFNB2, HLA-DPB1, PECAM1, RSPO4, RSPO1, CTLA4, SELL, CD8A, ASGR2, PTN, GAL, INSL3, COL4A1, EFNA5, MMP2, GRIN2D, TNC, CD72, TNFSF13, CXADR, EPHA4, CD55, EPHA1, CRLF2, ARTN, ERBB3, MIF, ICAM3, CCL3, NECTIN1, TNFSF4, CALCA, COL11A2, VEGFD, MERTK, HCRT, VCAM1, GHRH, RLN3, OXT, NECTIN2, CNR2, BTLA, GPR75

Column: CNR2-9-e70732-s001.xlsx-Table_S11_Mac_cd4_output-gene_b
Genes (464): CNR2, FZD2, AGER, CD44, TNFRSF25, GHRHR, ADIPOQ, RSPO2, CCKBR, HCRTR2, AIMP1, TNFRSF9, CCL4L2, MICB, PTPRS, ARF1, VEGFC, TNFRSF1A, IL19, EFNB2, QRFPR, KLRG1, F11R, ADGRG5, ITGAL, GDF11, ERBB3, INHBE, CCR5, ULBP3, IDE, MSTN, WNT7A, EPGN, TNFSF13B, TNFRSF14, DLL4, EFNB1, CELSR3, HEBP1, CD96, EDAR, HAVCR2, RAET1L, AREG, VIPR1, ANGPT4, LTBR, RAET1E, TGFA, ASGR1, ADGRG3, IL36G, IL17A, IL20, NOTCH3, PTPRK, SEMA3A, PDGFC, FGFRL1, ACKR3, SLC1A5, BMP3, SEMA4G, GAL, CXCR5, KLRF1, FGF3, RXFP2, IL22, GALR1, CXCR4, CXCL5, MARCO, CXCL16, TNF, EDNRA, NECTIN2, EPHA3, CD177, SPN, FZD10, RXFP1, BMP7, SEMA4D, RYK, C3AR1, EFNB3, WNT5A, EPHB3, RSPO1, GRN, CRHR2, MC5R, COLEC12, FZD5, IGF1R, EDA2R, ADM, NAMPT, FPR3, CXCR1, COPA, OGN, IL15RA, CLEC4M, TNFRSF18, FPR1, KITLG, MS4A4A, DSC3, P2RY6, HLA-E, CCR9, CCL13, ULBP1, EPHA2, LHCGR, BMP4, YARS1, IL5, PDGFD, JAG2, IL24, GPRC5D, TNFSF11, CADM1, DSG2, RSPO3, CCR8, GDF10, CD226, SCGB3A1, VEGFA, CD70, IGFLR1, CCL11, PLXND1, CD24, CAMP, C5AR2, FLT1, LSR, CD80, PILRA, CCL4, SCTR, SEMA6D, PTH1R, PTN, HRH1, CD244, TNFSF8, EGFR, NPR1, CEACAM6, GRIN2B, MC1R, GAS6, FLT4, CLEC2D, CXCR3, SMO, IL11, PTGER4, CCL26, PTPRZ1, EPHB2, WNT1, GDF5, MICA, SELE, TNFRSF17, FASLG, KIR3DL1, LIF, WNT3, PLAUR, JAG1, CD38, ADGRE5, CSF1, NTS, MRC2, PRLHR, EPHA4, APP, FZD4, ADM2, IL18, CD36, MET, IL7, TNFSF9, NRG1, C5AR1, CEACAM1, RSPO4, TEK, LDLR, ERBB4, ADRB2, CELSR2, TNFSF13, OXTR, FZD3, IL1B, OSTN, PDGFRA, NGFR, MIF, LILRB2, TNFRSF6B, IL6, EPHA1, CD1D, ULBP2, GLG1, BST2, ALK, IL2, SLAMF1, CCR1, TNFRSF12A, FSHR, WNT5B, CXCR2, ROR2, NCR3LG1, FPR2, GPI, KDR, AVPR1A, HGF, IL9, EGF, NPY2R, RPS19, TNFRSF10D, ALOX5AP, KLRK1, JAM3, CCL23, ALB, SEMA7A, INHBA, CCL28, RIPK1, LTB, FGFR2, VWF, NOTCH2, KISS1R, CSF1R, KLRC1, AVPR2, GPR101, CNTF, CCL8, GRPR, ALCAM, FZD1, NPR3, CD274, GHRL, TGFB1, BMP5, TYRO3, CLCF1, DSC2, SEMA3F, IL21, FGF7, CCL15, PRLR, UCN2, SELL, IL36RN, TNFRSF1B, FGFR4, PDCD1LG2, VIPR2, VSTM1, ACKR1, SELPLG, CCL27, CALCR, EPHA7, WNT4, TIGIT, PDGFRB, FGF8, NPPC, CCL7, CCL3, AXL, NTRK1, KIR2DL3, FGFR1, GDF6, FCRL4, SEMA3C, CSF2, ACKR4, EPHB4, BMP2, LRP1, ANGPT1, XCL2, GDF7, PSAP, FGFR3, IL33, CCL19, IL1RN, NRG4, BAG6, CD47, GNRHR, EFNA4, SIGLEC1, LEPR, CCL18, CCR3, ENTPD1, CCL3L1, SORL1, BDNF, INHBB, TNFRSF4, INHBC, PLXNB3, OSM, CCL20, IL36B, HBEGF, ERFE, DDR1, ACVR2B, IL26, SIRPG, PTH2R, LILRB1, CCL17, MST1R, TNFRSF11A, BDKRB1, IGF2R, GDNF, DSC1, AGTR1, LGR4, CSF3, NCAM1, CD209, ICOS, IL16, CD86, IL15, CXCL12, FGF23, NOTCH1, EPHB1, ROR1, CR2, RARRES2, DLL3, NTRK2, XCL1, WNT3A, IL10, LGR6, ENHO, TNFSF10, NTF3, KLRC2, BMP6, CKLF, SIGLEC10, CX3CL1, GPR35, IL17C, PGF, DPP4, SIRPA, DAG1, GUCA2A, MCHR2, GRIN2C, SLC7A1, TGFBR3, SORT1, FAM3C, CCR4, XPR1, L1CAM, KL, IL4, AMH, IL1A, LILRB4, RAET1G, NMUR1, FAM3B, CSF3R, LCK, BTC, BMP8A, NECTIN1, CCR7, CXCL6, KIR3DL2, F2, CCL2, NETO2, VSIR, VEGFB, CD40LG, CD22, NECTIN4, FAS, CCL5, APLN, DLK1, CD200R1, WNT11, CEACAM5, HCRTR1, NOTCH4, EFNA3, BMPR1A, NPY1R, CD58, NECTIN3, NPR2, INSL3, HRH4, FGF9, FGF5, CXCL9, FZD8, MRC1, ADGRV1, CCR10, PTPRR, CD34, NTRK3, GPRC5B, CCR2, SEMA4C, RLN3, ESAM, RETN, ANTXR1, KIR2DL1, CD83, PRL, APLNR, EPHA5, CCL14, CCL3L3, EFNA5, FLT3LG, IL34

Column: CNR2-9-e70732-s001.xlsx-Table_S12_Mac_cd8_output-gene_a
Genes (477): HLA-DRB1, DSG1, CMKLR1, NGF, FGFR4, THBS1, CSF2, PYY, ICOSLG, COL9A1, FLT3, CRTAM, IGFL2, CCL19, LGALS9, PLXNB2, BDNF, NTF4, CD80, NTSR1, CCR3, ACKR3, GALR3, C5AR1, PDGFRA, CXCL8, EPHB6, COL9A3, FLT4, GNRH2, RLN1, CD52, CCR7, PDGFB, DSG2, APP, LAMA3, PLA2G2A, CSPG4, GPR37, CADM3, PLXNB1, ASGR2, INHBC, GDF9, HLA-DPB1, ICAM4, COL3A1, GRIN2A, GPR75, FGF7, APELA, MIF, UCN, COL26A1, NGFR, ANGPT2, CD74, NAMPT, TEK, FGF10, FGF2, WNT7B, VCAM1, EPHB4, FZD9, TBXA2R, WNT2B, COL17A1, DPP4, ADORA3, PLAUR, FZD6, CXCR2, HLA-G, CSF3, CCL1, INHBE, VEGFD, CCRL2, ACKR1, GRP, IGFL1, EPHA1, COL4A3, GPR19, CCL24, DLL3, COL20A1, CD160, WNT3, NPR2, COL24A1, IL16, COL8A2, COL7A1, THPO, GPR25, OXT, XCR1, BMP8B, COL28A1, PTPRC, TNFRSF11B, LAIR1, CXCL10, CCL5, PROS1, TNFRSF1B, COL4A1, OMD, XCL1, FGF3, TSLP, NRP2, CEACAM6, VGF, TNC, VWF, CCL3L3, NECTIN1, MSTN, CRLF2, EPHB3, EFNB2, WNT2, MADCAM1, HLA-A, CCR6, SELP, ROS1, GCG, COL6A3, PODXL, TYRO3, LAMC1, ERBB4, CCR4, SCT, ADCYAP1, ANXA1, CEACAM1, FFAR2, EDN2, NCAM1, LRP1, FGF18, PF4, PVR, GRIN2B, PRL, TNFSF4, UTS2B, CD40, KIT, TNFRSF10C, MET, TGFB3, KDR, ICAM1, HLA-E, C5, FZD7, FCER2, CD6, CXCL3, CD47, F11R, HLA-DQB2, CCK, CD48, LRP6, VSTM1, C3, NCR3, CCL25, INSL3, GNRH1, PTHLH, FGF5, PGRMC2, BMP2, DLL4, CD28, TIGIT, PLG, EPHB1, CD27, IL6, CD40LG, CD1D, FGF17, NRG2, COL1A1, L1CAM, TNFRSF10B, NRP1, QRFP, HLA-F, CXADR, EDA, DSC1, PDCD1, IL1B, SSTR1, CCL7, CD46, CDH1, FCGR2A, FGFR1, VIP, CXCR6, IGF2, VTN, COL4A2, LILRA4, SELL, TNFSF14, CXCL2, RLN3, RYK, COL10A1, CALCA, IGF1, SPP1, EFNA1, IFNG, HLA-DPA1, PTGER3, ICAM3, LTBR, LTA, NPR3, TNFRSF17, CALCR, PTH, PTGIR, COL5A1, NTRK1, CCL4, FBN1, COPA, RSPO1, CCL22, BTC, COL2A1, WNT7A, COL1A2, CD72, COL8A1, FPR2, MDK, CEACAM5, HGF, CCR10, WNT5A, IFNE, LEP, COL11A2, GDF11, FGFR2, ADRB2, TNFRSF10A, SEMA4A, RSPO3, EFNA3, KLRB1, GPR37L1, TNFSF15, INHA, CCR8, ACKR2, WNT4, HLA-C, CLEC2B, ADORA2A, TIMP1, TNF, NPPA, CCR2, COL6A5, IFNB1, FAM3C, SELE, EPHA4, CRH, TTR, EPHA3, CXCR1, DLK1, RLN2, AGT, GDNF, WNT1, CD55, COL22A1, CCL8, ICAM2, PDGFA, COL12A1, CMKLR2, TNFSF9, IGFL3, AGRP, PECAM1, GLP2R, COL5A2, CALCB, MERTK, CGA, TFF1, CCL3L1, KNG1, ADORA1, CX3CR1, IFNL1, DLL1, NRG1, SAA1, CXCL11, CD2, SEMA7A, ESAM, LGR4, HLA-B, GUCY2C, TNFRSF6B, CCL16, CD99, CXCL1, CCR5, COL9A2, FGF1, LRP5, EPHA8, EREG, EPOR, CSF1, SPN, JAM3, CXCL17, CD96, HCRT, GPR42, FLT1, AXL, EFNA4, MST1, COL6A2, TNFSF18, AVP, COL4A4, CADM1, ADORA2B, ACE2, CD226, GRIN2D, PMCH, PLXNC1, IL4, UTS2, RSPO4, F2, TGFB1, NOTCH1, GAST, FAS, NPBWR1, TNFRSF1A, KLRG2, NOTCH4, IDE, COL27A1, COL14A1, CXCL5, FGF6, GHRHR, COL6A6, FGFR3, LGR5, EPHA2, PTN, NMU, TNFSF10, VEGFA, GLRA2, SEMA5A, JAG1, TNFRSF13B, EFNA2, RXFP2, IL15, CCL3, BTLA, COL5A3, IL13, ARTN, CXCR3, COL15A1, NOTCH2, COL18A1, KLRF2, POMC, SEMA3E, GHRH, CCL21, COL19A1, PLD2, IFNK, EPHB2, THY1, GALR2, DSC2, TG, ACVR2A, CD70, NTF3, NRG3, GAL, TFRC, CRHR2, GP1BA, ADGRL1, COL16A1, CCR1, CD200, ADGRG5, KISS1, NOTCH3, LAMP1, WNT3A, ERBB3, CCL2, CD8A, TNFRSF13C, NRTN, TNFRSF8, CTLA4, SCGB3A1, F10, ALOX5, COL21A1, TNFSF13, ADIPOQ, CCL11, CD44, GRN, KIR2DL3, FN1, CCL4L2, JAM2, SIRPA, PDGFRB, MMP2, COL4A5, APLNR, NPR1, EGF, COL6A1, FPR3, BMP7, RSPO2, COL13A1, TNFSF12, EGFR, PPBP, CNR2, CSF1R, CORT, CXCL12, EFNA5, COL11A1, NECTIN2, COL4A6, CXCL13, TNFSF11, TGFB2

Column: CNR2-9-e70732-s001.xlsx-Table_S12_Mac_cd8_output-gene_b
Genes (481): IL1B, C3AR1, QRFPR, RAET1G, SIRPA, CD209, FGFR1, TIGIT, IGF2R, TNFRSF12A, FLT4, DSC2, INHBE, CD34, KLRG1, CD96, GPI, CCR9, ADGRG3, CXCR5, PILRA, HEBP1, CSF3, LCK, FGFR4, DPP4, TNFRSF1B, TGFA, EPHA7, C5AR1, CX3CL1, IL7, FASLG, TGFBR3, CCR8, FLT3LG, CCL2, CSF1, CCR2, SIGLEC1, CEACAM6, SELE, ADRB2, ERBB4, UTS2R, TNFRSF11A, NMUR1, MSTN, SEMA3C, BMP6, ASGR1, ADGRG5, BDNF, EPHA5, GRN, TNF, CLCF1, ALB, RYK, CCL3L1, IL22, TNFSF10, KLRF1, FAS, RARRES2, PDGFD, FGFR2, ICOS, LTB, NPB, ERBB3, ADGRV1, IL1A, HCRTR1, CD47, ADCYAP1R1, NTRK1, ALOX5AP, FPR1, VSIR, WNT5A, FPR2, FGF5, TMEM219, ARF1, ACKR3, RXFP1, HRH1, NPW, CSF2, FCRL4, NPR3, F11R, GLG1, FZD10, IL36G, BMP3, ADM2, SPN, NTF4, CADM4, SCGB3A1, WNT7A, WNT11, EFNB2, ITGAL, PTGER4, RPS19, NECTIN1, SORL1, CCR7, APLN, MCHR2, LTBR, IL21, CCR1, PTH1R, RSPO3, NECTIN2, IL13RA2, WNT5B, IL33, PTPRR, IL16, IDE, SEMA4G, CCL23, TNFSF8, YARS1, CXCR3, CD86, EGF, KITLG, COLEC12, BAG6, TNFRSF6B, LILRB4, EPHB1, CEACAM5, CD200R1, PRLHR, GRIN2B, FAM3B, TNFRSF18, VIPR1, P2RY6, ENTPD1, DSG2, BMP5, NGFR, MRC2, MET, CCL3, CD244, TNFSF9, CXCL12, TGFB1, GNRHR, SEMA4C, EFNB1, SELL, CD226, RLN3, FZD1, CLEC2A, CXCL9, IL26, ANGPT4, CD22, BST2, SIRPG, GUCA2A, PRL, TNFRSF4, CD38, PTN, AXL, TNFRSF25, FGF7, HAVCR2, NPPC, FZD5, GDF7, RSPO2, VWF, IL13, ANGPT1, C5AR2, CNR2, BMP2, BMP7, IL9, APLNR, EPHA3, NTRK3, F2, OXTR, EFNA5, APP, SELPLG, ADGRE5, SEMA6D, NTS, OGN, FLT1, CXCL6, CCKBR, OSTN, KLRK1, KIR2DL3, DSC1, IL36RN, TNFSF13B, MC1R, IL1RN, IL15, TNFRSF17, WNT3, GPR101, FGF3, BTC, ALK, PLAUR, GHRHR, BDKRB1, GDF5, FGFR3, GPR35, EPGN, CXCR4, FZD8, GCGR, SLAMF1, CXCL5, ULBP2, AVPR1A, CD40LG, MARCO, CCL3L3, MICB, KIR3DL1, COPA, TNFRSF1A, MS4A4A, NTRK2, CD58, CCL19, ALCAM, PTH2R, NRG1, FGF8, IL24, PLXND1, NOTCH3, ACKR4, CKLF, EDA2R, EFNB3, SLC1A5, HGF, CCL5, AVPR2, AIMP1, PDGFC, CXCR1, TNFRSF9, EDAR, CD1D, CCL7, ULBP1, MRC1, CSF3R, CR2, CELSR3, WNT3A, INSL3, CALCR, ROR1, DLL4, CCL13, CLEC2D, BMP4, MIF, CXCR2, PTPRZ1, ROR2, EGFR, KISS1R, ACVR2B, PDCD1LG2, MST1R, GDF10, CCL26, IL17C, SSTR1, VEGFC, NCR3LG1, EPHA2, LEPR, IL6, GPRC5B, HLA-E, JAG1, VEGFB, FZD2, NECTIN3, JAM3, MC5R, GDF6, LGR6, SEMA4D, AREG, SORT1, EFNA3, NPY1R, CAMP, RAET1E, KLRC1, TNFRSF10D, DLL3, IL15RA, IGFLR1, DLK1, RXFP2, BMPR1A, CD274, CD80, LSR, LILRB1, LGR4, NOTCH1, RSPO1, LRP1, VIPR2, XCL2, GRPR, WNT2, EPHA1, GHRL, CCL17, INHBB, FGF23, CCL27, NPY2R, PLXNB3, CRHR2, CD44, CSF1R, GAS6, SST, XPR1, NPR1, IL18, NOTCH4, VSTM1, CLEC4M, MICA, SEMA7A, IL11, SIGLEC10, KIR2DL1, AGER, IL36B, EDNRA, GPRC5D, ACKR1, JAG2, AGTR1, L1CAM, HCRTR2, TEK, PRLR, PSAP, DDR1, KIR3DL2, ADM, FZD3, DSC3, SLC7A1, IL20, INHBA, IL19, BMP8A, RSPO4, WNT4, EPHA4, CELSR2, CD36, EPHB4, TYRO3, SMO, GDNF, CCL11, CCL18, CD70, LILRB2, CCR3, NPR2, GALR1, TNFSF13, SEMA3A, KLRC2, CCL15, CCR5, GRIN2C, SEMA3F, NECTIN4, FAM3C, PDGFRB, ESAM, PTPRS, CCL4L2, RETN, NTF3, EPHB3, OSM, CCR4, FGF9, EPHA8, HRH4, ERFE, PTPRK, VEGFA, TNFSF11, CCL20, FGFRL1, IGF1R, RAET1L, CCR10, IL4, CCL28, NAMPT, KL, IL2, CADM3, SCTR, XCL1, KDR, EPB41L1, EPHB2, CCL8, EFNA4, UCN2, RIPK1, NOTCH2, AMH, TNFRSF14, HBEGF, IL5, GDF11, GCG, ADIPOQ, GAL, MPL, CADM1, ENHO, CCL4, NCAM1, LDLR, FSHR, ANTXR1, FPR3, FZD4, CD177, IL10, INHBC, NETO2, CEACAM1, WNT1, LIF, CNTF, PGF, DAG1, CD83, CCL14, PDGFRA, CD24, ULBP3, IL34, CXCL16, NRG4
